Paper: PMC3976377
Source: Rummagene, which extracts columns of genes from supplementary tables. Genes are given as human symbols even where the study used another organism, and not in the table's order.

Column: pone.0094100.s006.xlsx-Sheet2-Table_S1_list_of_primers_in_this_study; pone.0094100.s009.xlsx-Sheet1-Table_S4_list_of_potential_variants_in_93_samples
Caption: containing 9,967 base pairs. The amplicons ranged in size from 103 to 267 bp (**Table S1**)  List of primers in this study. (XLSX)  Click here for additional data file
Genes (6): GCH1 GCHFR PAH PCBD1 PTS QDPR

Column: pone.0094100.s006.xlsx-Sheet2-Unnamed_5
Caption: containing 9,967 base pairs. The amplicons ranged in size from 103 to 267 bp (**Table S1**)  List of primers in this study. (XLSX)  Click here for additional data file
Genes (6): BAG6 C6orf47 CLIC1 GPANK1 MSH5 PRB3
